Paper: PMC6636758
Source: Rummagene, which extracts columns of genes from supplementary tables. Genes are given as human symbols even where the study used another organism, and not in the table's order.

Column: pone.0219926.s001.xlsx-Table_I-Unnamed_4
Caption: the Pediatric Cardiac Genomics Consortium is provided in the Acknowledgments and Table A in **S1 File**  The file includes author group details of Pediatric Cardiac Genomics Consortium (PCGC) and complete results from genome-wide gene-level analyses, meta-analyses, and gene-set enrichment analyses.(XLSX)  Click here for additional data file
Genes (18): ARF5, CHODL, CIMAP2, DCAF16, EIF4E, FBXO47, GLIPR1, KPNA1, MAP4K3, MBNL1, NCAPG, NDUFS1, PRKD2, PSMG3, RGS16, ROR1, SHD, SIGLEC11
